Gene lists read by software from the paper's tables and supplementary files (Rummagene). Names were converted to human gene symbols, whatever the organism studied; row order is not kept.

Genes (5): CRP, ESR1, FBL, NAAA, OTOR
Column: ijgm-17-5573.nxml-Table_3-Parameters; ijgm-17-5573.nxml-Table_5-Parameters

Paper: PMC11607992
